Paper: PMC7052484 (part 1 of 2)
Gene lists read by software from the paper's tables and supplementary files (Rummagene). Names were converted to human gene symbols, whatever the organism studied; row order is not kept.

Column: Table_3.XLSX-abreviation_list-Protein
Caption: 7; 2w_postTX, 2 weeks following transplantation (differentiation in mice), Path, pathway. For abbreviations see **Supplementary Table S3**  Click here for additional data file
Genes (130): ACAT1, ACAT2, ACSS2, ADH1C, AFG3L2, AIFM1, ALDOB, ANXA4, AP3M1, APOA1, APOC3, APOE, APP, ARHGDIA, ASAH1, BASP1, BDH1, BLVRB, C4BPA, CAP1, CAPZB, CD9, CDH1, CEL, CES1, CLASP2, CLPTM1, COL4A1, CRAT, CRMP1, CRYAB, CTSZ, CUL4B, CYFIP1, DBI, DGAT1, DHCR7, DPYSL2, EPPK1, ETFDH, EXOC4, EXOC5, F2, FABP5, FASN, FBP1, FDFT1, FECH, FHL1, FLNA, FN1, FOXO3, GALNT3, GBE1, GC, GPX1, GSK3B, GSN, GSTO1, GYG1, HBB, HNF1A, HNF4A, HNMT, HPX, HSPB1, HTT, ICAM1, IDI1, IGFBP7, ITGA3, ITIH4, ITPR2, JUNB, LCN2, LSS, MAOB, MAP2K1, MAPK1, MARCKS, MUC1, NCK2, NDUFS2, NFKB1, NPM1, NPTX2, NRAS, PAFAH1B1, PAK1, PCNA, PCSK1, PCSK1N, PFKFB3, PFN2, PIN1, PPIA, PPP5C, PTPN11, PURA, RAB7A, RAC1, RAN, RBP4, REG1A, RELA, ROCK2, RTN1, RTN4, S100A6, SEL1L, SERPINA1, SHC1, SIRT3, SOD1, SOD2, STRAP, SYN1, SYNPO, TARDBP, TCOF1, TFAM, TGM2, TIMP2, TMED10, TTR, TXN, UQCRFS1, VGF, VIM, VTN

Column: Table_2.XLSX-Sheet1-overall_in_vivo_effect_-_796_-_proteins
Caption: common, however, differential, regulation of the encapsulation and in vivo effects (Figure 2A and **Supplementary Table S2**)  Click here for additional data file
Genes (788): AARSD1, ABAT, ABCD3, ABCF1, ABHD10, ABHD14B, ACADS, ACAT1, ACAT2, ACOT13, ACOT9, ACP1, ACP2, ACSF2, ACSL3, ACSL4, ACSS1, ACSS2, ACTN4, ACTR10, ADH1B, ADH1C, ADI1, ADPRS, AFG3L2, AGR2, AHSA1, AIFM1, AK1, AKR1A1, AKR7A2, ALDH1A3, ALDH1B1, ALDH3A2, ALDOB, AMPD2, ANXA1, ANXA4, AOX1, AP1M2, AP3M1, API5, APMAP, APOA1, APOC3, APOE, APP, APRT, ARCN1, ARFIP1, ARG2, ARHGDIA, ARID1A, ARPC3, ARSA, ASAH1, ASH2L, ASPH, ATP2C1, ATP5F1D, ATP5ME, ATP5PB, ATP5PD, ATP5PF, ATP5PO, ATP6V1A, ATP6V1H, ATP8A1, ATP9A, ATXN2L, AZGP1, BABAM1, BASP1, BCAM, BCAP31, BCLAF1, BDH1, BLMH, BLVRB, BMS1, BPNT1, BROX, BTF3, C3, C4A, C4BPA, CADM1, CADPS, CALD1, CAMK2D, CAP1, CAPN1, CAPZA1, CAPZA2, CAPZB, CASK, CAST, CAVIN1, CBR4, CBX3, CBX5, CCDC124, CCDC47, CCDC6, CCDC93, CCT3, CD59, CD81, CD9, CDH1, CDV3, CEBPZ, CEL, CELA3A, CELA3B, CERT1, CES1, CFL2, CGN, CHD4, CHLSN, CHMP2A, CHMP4A, CHMP4B, CHMP5, CKMT1A, CLASP2, CLCC1, CLIP1, CLMN, CLPP, CLPS, CLPTM1, CLU, CNOT12, COBLL1, COL4A1, COL6A2, COL6A3, COMMD4, COPZ1, COX4I1, COX5A, COX7C, COXFA4, CPA1, CPA2, CPB1, CPPED1, CPSF1, CRABP1, CRAT, CRIP2, CRK, CRMP1, CRYAB, CSDE1, CSE1L, CSNK1A1, CSRP2, CTRB2, CTRC, CTSC, CTSZ, CUL4B, CUZD1, CWF19L1, CYB5R1, CYC1, CYFIP1, CYRIB, DBI, DBN1, DCTN4, DCXR, DDAH2, DDOST, DDT, DDX18, DDX21, DDX39A, DDX39B, DDX3Y, DDX46, DDX6, DENR, DFFA, DGAT1, DGLUCY, DHCR7, DHX30, DIAPH1, DIS3, DKC1, DLG1, DNAJB11, DNAJB6, DNAJB9, DNAJC3, DNAJC8, DOCK7, DPEP1, DPYSL2, DPYSL3, DSG2, DST, DYNC1I2, DYNC1LI2, DYNLRB1, EBNA1BP2, ECH1, ECI1, EFTUD2, EHBP1, EIF1AX, EIF3G, EIF3H, EIF3K, EIF4H, EIF5B, ELAC2, ELAPOR1, ELP1, EMC1, EMC8, EML2, ENDOD1, ENOPH1, ENSA, EPB41L2, EPCAM, EPHX2, EPPK1, EPS8L2, ERLEC1, ERLIN1, ERO1B, ERP27, ESD, ETFDH, EXOC1, EXOC2, EXOC4, EXOC5, EXOG, F2, FABP5, FARSB, FASN, FBL, FBP1, FDFT1, FECH, FEN1, FHIP2A, FHL1, FHL2, FHL3, FKBP11, FKBP15, FKBP2, FKBP5, FLII, FLNA, FLNC, FLOT2, FLYWCH2, FN1, FNDC3A, FOXK1, FUCA2, FYCO1, G3BP1, GALNT3, GBE1, GC, GCG, GDA, GEMIN6, GFPT1, GGH, GIGYF2, GLB1, GLRX3, GLRX5, GNB1, GNPDA1, GOLGA3, GOLM1, GOLPH3, GP2, GPD1, GPD1L, GPD2, GPX1, GRPEL1, GSK3B, GSN, GSR, GSTK1, GSTM2, GSTM3, GSTO1, GTF2I, GTPBP1, GYG1, H1-5, H2BC18, HBA1, HBB, HDGFL3, HDHD2, HEATR1, HEBP2, HEXA, HID1, HINT2, HMGA1, HMGN1, HMGN2, HMGN5, HNMT, HNRNPAB, HNRNPH2, HNRNPUL2, HP, HPX, HSD17B4, HSD17B8, HSPA4, HSPB1, HSPBP1, HSPG2, HTT, HUWE1, IBA57, ICAM1, IDI1, IFT27, IGF2BP2, IGF2R, IGFBP2, IGFBP7, ILF2, ILF3, IMPA2, INTS3, IPO7, ISOC2, ITFG1, ITGA3, ITIH4, ITPR2, ITPR3, IVNS1ABP, JUNB, KGD4, KLK1, KTN1, LAMB1, LAMC1, LAMC2, LAMP1, LASP1, LCMT1, LCN2, LGALS3BP, LGALS4, LHPP, LIMA1, LLGL1, LMCD1, LMF1, LNPEP, LPCAT3, LRPAP1, LSS, LUC7L, LYPLAL1, M6PR, MAGOHB, MAOB, MAP1A, MAP1S, MAP2K1, MAP4, MAPK1, MAPRE1, MAPRE2, MAPRE3, MARCKS, MCEE, MCU, MECP2, METAP2, METTL3, MIF, MIPEP, MOGS, MORC2, MPST, MRPL1, MRPL39, MRPL49, MRPS23, MRPS27, MRPS5, MT1F, MTA2, MTAP, MTCH2, MTDH, MUC1, MUC13, MX1, MYCBP, MYEF2, MYL12B, MYO1B, MYO1C, MYOF, NAA15, NAE1, NARS2, NAT10, NAV1, NAXD, NBAS, NCBP1, NCK2, NDUFA2, NDUFA5, NDUFA7, NDUFB11, NDUFB3, NDUFB4, NDUFB8, NDUFB9, NDUFS2, NDUFS5, NENF, NES, NEU1, NFKB1, NFKB2, NFU1, NFXL1, NIBAN2, NID1, NIPSNAP3A, NNT, NOP2, NPM1, NPTX2, NRAS, NSUN2, NUBP1, NUBP2, NUCB1, NUCKS1, NUDCD1, NUDT4, NUDT5, NUP133, NUP160, NUP205, NUP37, NUP62, NUP88, OCIAD2, OSBPL8, PABPC4, PAFAH1B1, PAICS, PAK1, PAM, PAWR, PBLD, PC, PCM1, PCNA, PCNP, PCSK1, PCSK1N, PCSK2, PDCD11, PDXK, PDXP, PDZK1, PF4, PFDN1, PFDN2, PFKFB3, PFKM, PFN2, PGM2, PGP, PGRMC1, PHF6, PHPT1, PIN1, PIP4P1, PLA2G1B, PLCXD3, PLEC, PLEKHG3, PLIN3, PLOD3, PLP2, PLPBP, PNLIP, PNLIPRP2, PNN, POLDIP2, POLR2A, POLR2C, POSTN, PPA2, PPIA, PPIB, PPM1G, PPM1H, PPP2R1A, PPP5C, PQBP1, PRKACA, PRKDC, PRMT1, PRPF19, PRPF40A, PRPF8, PRRC2C, PRSS1, PRSS2, PSMB1, PSMB2, PSMB3, PSMB5, PSMB6, PSMC2, PSMC3, PSMC4, PSMC5, PSMD1, PSMD10, PSMD11, PSMD12, PSMD14, PSMD4, PSMD6, PSME4, PTBP3, PTER, PTMA, PTMS, PTPN11, PTPRN2, PURA, PURB, PXDN, QNG1, QPRT, RAB11B, RAB2A, RAB2B, RAB32, RAB3A, RAB3B, RAB3C, RAB3D, RAB7A, RAB8A, RAC1, RAD21, RAN, RAP1GDS1, RAVER1, RBBP4, RBKS, RBM14, RBM17, RBM4, RBM47, RBP4, RCC2, RCN1, RCN2, REG1A, REG3A, RELA, RIDA, RNASE1, RNASET2, RNF214, RNMT, ROCK2, RPL10, RPL13, RPL13A, RPL15, RPL23, RPL23A, RPL27, RPL28, RPL34, RPL37, RPL3L, RPN1, RPS11, RPS19, RPS20, RPS23, RPS25, RPS3A, RPS6KA3, RRBP1, RRP9, RTN1, RTN3, RTN4, S100A10, S100A14, S100A16, S100A6, SACM1L, SAFB, SAMD4B, SARDH, SART3, SCCPDH, SCFD1, SCG2, SCLY, SCRN1, SCYL1, SDCBP, SEC11C, SEC24D, SEC62, SEL1L, SERPINA1, SERPINB1, SERPINB6, SERPINB9, SF3A1, SF3B1, SF3B3, SF3B4, SHC1, SIRT2, SIRT3, SLC25A6, SLC3A2, SMARCA5, SMARCC2, SNRNP70, SNRPA1, SNRPB2, SNRPC, SNRPD2, SNX12, SNX3, SNX4, SNX9, SOD1, SOD2, SORBS2, SPAG9, SPART, SPINT1, SPR, SPTBN2, SPTLC1, SRA1, SRM, SRSF4, SRSF7, SRSF9, STARD10, STAU2, STK26, STOML2, STRAP, STT3B, STXBP5, SUCLA2, SUCLG2, SUGT1, SUMF2, SVIL, SYAP1, SYN1, SYNJ2, SYNPO, TAF15, TAGLN, TAGLN3, TALDO1, TARDBP, TBCA, TBL3, TCAF2, TCEA1, TCOF1, TES, TFAM, TGM2, THADA, THRAP3, TIMM13, TIMP1, TIMP2, TJP1, TLN2, TM9SF4, TMED10, TMED9, TMEM109, TMEM165, TMEM63C, TMOD1, TMOD3, TMT1A, TNPO1, TNS1, TNS3, TOMM40, TOP2B, TOR1AIP1, TP53BP1, TPD52, TPM1, TPM2, TPP1, TRIM2, TRIM28, TRIP6, TRIR, TRMT10C, TSC22D4, TSLIG3B, TTC1, TTLL12, TTR, TUBA4A, TUBAL3, TUBB2A, TWF1, TXN, U2AF2, U2SURP, UBE2I, UBE2L3, UBE2N, UBQLN2, UBTF, UCHL3, UGP2, UNC45A, UQCRFS1, USP14, USP7, VAT1, VCP, VDAC3, VGF, VIM, VPS35, VPS4B, VTN, WASHC1, WBP11, WDR43, WNK1, WTAP, XPNPEP1, XRCC5, XRN2, YBX3, YWHAB, YWHAQ, ZC3H15, ZC3HAV1, ZMPSTE24, ZNF207, ZNF638, ZNF830, ZNRF2

Column: Table_2.XLSX-Sheet1-islet-promoting_effect_subset_-_450_-_proteins
Caption: common, however, differential, regulation of the encapsulation and in vivo effects (Figure 2A and **Supplementary Table S2**)  Click here for additional data file
Genes (443): ABAT, ABHD10, ABHD14B, ACADS, ACAT1, ACAT2, ACOT13, ACP1, ACP2, ACSL3, ACSL4, ACSS1, ACSS2, ADH1B, ADH1C, AFG3L2, AK1, AKR7A2, ALDH1B1, ALDOB, ANXA4, AOX1, AP1M2, AP3M1, API5, APMAP, APOA1, APOC3, ARG2, ARSA, ASAH1, ASH2L, ASPH, ATP5ME, ATP5PD, ATP5PO, ATP8A1, ATP9A, ATXN2L, AZGP1, BASP1, BLMH, BMS1, BPNT1, BTF3, C3, C4A, C4BPA, CADPS, CASK, CAVIN1, CBR4, CBX3, CBX5, CCDC47, CCDC93, CD59, CD81, CD9, CDH1, CDV3, CEBPZ, CEL, CELA3A, CELA3B, CES1, CFL2, CGN, CHLSN, CHMP2A, CHMP4A, CHMP5, CKMT1A, CLMN, CLPS, CLU, COL4A1, COL6A2, COL6A3, COPZ1, COX4I1, COX5A, COX7C, COXFA4, CPA1, CPA2, CPB1, CPPED1, CRAT, CRIP2, CRK, CRMP1, CRYAB, CSDE1, CSE1L, CSNK1A1, CSRP2, CTRB2, CTRC, CTSC, CTSZ, CUZD1, CWF19L1, CYB5R1, CYRIB, DBI, DBN1, DCXR, DDAH2, DDT, DDX18, DDX3Y, DDX6, DFFA, DGAT1, DGLUCY, DHCR7, DIS3, DNAJB9, DNAJC8, DPEP1, DPYSL3, DYNC1I2, DYNC1LI2, DYNLRB1, EBNA1BP2, ECH1, EIF1AX, EIF4H, ELAC2, ELAPOR1, EMC8, EML2, ENDOD1, EPCAM, EPHX2, EPS8L2, ERO1B, ERP27, ESD, ETFDH, EXOC2, EXOC4, EXOC5, EXOG, FARSB, FASN, FBP1, FDFT1, FEN1, FHL1, FHL3, FKBP11, FKBP15, FKBP2, FLNA, FLNC, FOXK1, FYCO1, GBE1, GC, GCG, GDA, GGH, GIGYF2, GNB1, GOLM1, GP2, GPD1, GPD1L, GPD2, GPX1, GRPEL1, GSR, GSTM2, GSTM3, GTF2I, GYG1, HBB, HDHD2, HEATR1, HID1, HINT2, HMGN2, HNMT, HNRNPAB, HP, HPX, HSD17B4, HSD17B8, HSPB1, HSPBP1, HSPG2, HTT, HUWE1, ICAM1, IFT27, IMPA2, INTS3, IPO7, ITFG1, ITGA3, ITIH4, IVNS1ABP, JUNB, KGD4, KLK1, LAMB1, LAMC1, LAMC2, LAMP1, LCN2, LGALS3BP, LGALS4, LHPP, LIMA1, LMCD1, LNPEP, LPCAT3, LUC7L, LYPLAL1, MAGOHB, MAOB, MAP1A, MAP1S, MAPK1, MCEE, MECP2, METAP2, METTL3, MIF, MOGS, MORC2, MPST, MRPL1, MRPL49, MT1F, MTCH2, MUC1, MUC13, MYL12B, MYO1C, MYOF, NARS2, NAV1, NAXD, NCBP1, NDUFA5, NDUFA7, NDUFB11, NDUFB3, NDUFB4, NDUFB9, NDUFS2, NDUFS5, NENF, NES, NFKB1, NIBAN2, NID1, NNT, NOP2, NPM1, NPTX2, NRAS, NUBP2, NUDCD1, NUP133, NUP62, NUP88, OCIAD2, PABPC4, PAFAH1B1, PAICS, PAM, PBLD, PC, PCM1, PCNA, PCSK1, PCSK1N, PCSK2, PDXK, PDXP, PDZK1, PF4, PFDN1, PFDN2, PFKFB3, PFKM, PFN2, PGP, PHF6, PHPT1, PIN1, PIP4P1, PLA2G1B, PLCXD3, PLP2, PLPBP, PNLIP, PNLIPRP2, POLR2A, POLR2C, PPIA, PPM1G, PPP2R1A, PRKACA, PRRC2C, PRSS1, PRSS2, PSMB2, PSMB6, PSMD4, PSME4, PTBP3, PTER, PTPN11, PTPRN2, PURA, PURB, PXDN, QNG1, QPRT, RAB2A, RAB2B, RAB32, RAB3A, RAB3C, RAB3D, RAB7A, RAN, RBKS, RBM47, RBP4, RCC2, RCN1, REG1A, REG3A, RELA, RIDA, RNASE1, RNASET2, RPL23, RPL23A, RPL27, RPS11, RRP9, RTN1, S100A14, S100A6, SAFB, SARDH, SART3, SCCPDH, SCG2, SCLY, SCRN1, SDCBP, SEC11C, SEC62, SEL1L, SERPINA1, SERPINB1, SERPINB9, SIRT2, SIRT3, SLC25A6, SMARCA5, SNRPA1, SNRPB2, SNRPC, SNRPD2, SNX12, SNX3, SNX4, SNX9, SOD1, SOD2, SORBS2, SPART, SPINT1, SPR, SPTLC1, SRM, STARD10, STAU2, STRAP, STXBP5, SUCLA2, SUCLG2, SUGT1, SUMF2, SYN1, SYNPO, TAF15, TAGLN3, TALDO1, TCAF2, TCOF1, TFAM, TGM2, THADA, TIMP1, TIMP2, TJP1, TLN2, TMED10, TMEM109, TMEM165, TMEM63C, TMT1A, TNS1, TNS3, TOMM40, TOP2B, TPD52, TPP1, TRIM2, TRIM28, TRIP6, TRIR, TRMT10C, TTC1, TTR, TUBA4A, TUBAL3, TWF1, U2AF2, UBE2I, UBE2N, UBTF, UCHL3, VDAC3, VGF, WASHC1, WBP11, WNK1, WTAP, XPNPEP1, YBX3, ZNF207, ZNF830

Column: Table_1.XLSX-Sheet1-EFFECTS_Figure_1
Caption: response to the distinct differentiation conditions described above (Figure 1A, Supplementary Figure S1F, and **Supplementary Table S1**)  Click here for additional data file
Genes (729): AARSD1, ABCD3, ABHD10, ABHD11, ABHD14B, ACAD8, ACAD9, ACADM, ACADS, ACADSB, ACAT1, ACLY, ACSF2, ACSL4, ACSS2, ACTR10, ACTR1B, ADAMTS1, ADH1B, ADI1, AGR2, AK2, AKR7A2, ALDH1A1, ALDH1A3, ALDH1B1, ALDH1L2, ALDH2, ALDH3A2, ALDH6A1, AMPD2, AMY2A, ANKFY1, ANXA5, ANXA7, AOX1, AP2M1, APEX1, API5, APMAP, APOA2, APOC3, APOE, APOL2, APP, ARCN1, ARF4, ARFIP1, ARHGAP1, ARHGDIA, ARL6IP4, ARL6IP5, ARPC3, ARSA, ATAD1, ATAD3A, ATE1, ATIC, ATL3, ATP5F1D, ATP5PD, ATP6V0D1, ATP6V1E1, ATP8A1, ATP9B, AVEN, AZGP1, B4GALT4, BCAM, BCAS2, BCAT2, BDH2, BIN1, BLVRB, BMS1, BPNT1, BROX, BTF3, BZW1, C4A, C4BPA, CADPS, CALD1, CALM1, CAMK2D, CAP1, CAPRIN1, CAPZA1, CAPZB, CAST, CBR4, CBX5, CCDC47, CD44, CD59, CD81, CD9, CDH1, CDK5RAP3, CDS2, CERS2, CERT1, CES1, CFL2, CHERP, CHGA, CHGB, CHLSN, CHMP4B, CISD2, CKMT1A, CLASP2, CLCC1, CLIP1, CLPP, CLU, CMPK1, CNN3, CNOT12, CNPY2, CNPY3, COA3, COASY, COBLL1, COL4A1, COL6A2, COL6A3, COPZ1, CORO1B, CORO1C, COX5B, COX7C, COXFA4, CPA1, CPE, CPNE3, CRABP1, CRIP2, CRYAB, CSE1L, CSNK1A1, CSRP2, CSTF2T, CTRC, CTSZ, CYB5R1, CYCS, DAZAP1, DBI, DBT, DCTD, DCTN2, DDAH2, DDT, DDX21, DDX24, DDX39A, DDX39B, DECR1, DENR, DGAT1, DHX15, DHX29, DHX30, DIP2B, DIS3, DKC1, DLGAP4, DNAJC8, DOCK7, DPEP1, DPP7, DPYSL3, DSG2, DUT, DYNC1I2, DYNC1LI2, ECH1, ECHDC1, ECHDC3, ECI1, EEF1A2, EEF1G, EFTUD2, EHD1, EIF1, EIF3H, EIF3J, EIF3K, EIF5, ELOC, ELP1, ENAH, ENDOD1, ENSA, EPCAM, ERH, ERICH5, ERO1A, ERO1B, ERP27, ESD, ETFA, ETFB, EXOC1, EXOG, EXOSC4, F11R, F2, FABP5, FAHD1, FAM107B, FAM114A1, FAM169A, FAM20B, FASN, FBL, FBN1, FBP1, FECH, FGB, FHL1, FHL2, FKBP10, FKBP2, FKBP5, FLNC, FN1, FNBP1L, FNDC3A, FSCN1, FYCO1, G3BP1, GAA, GALM, GALNT3, GANAB, GCC1, GCC2, GCG, GEMIN6, GGH, GLB1, GLO1, GLRX5, GNB2, GNPDA1, GOLGA3, GOLPH3, GON7, GOT2, GP2, GPD1, GPD2, GPS1, GRN, GRPEL1, GRWD1, GSK3A, GSR, GSS, GSTA5, GSTO1, GSTP1, GTF2I, GTPBP1, H1-0, H1-5, H2AX, H2AZ2, H2BC18, HACD3, HADH, HADHA, HADHB, HBB, HCFC1, HDGFL3, HEATR1, HEBP2, HIBADH, HID1, HINT2, HMGCL, HNMT, HNRNPA0, HNRNPA1, HNRNPAB, HNRNPC, HNRNPR, HPRT1, HSD17B11, HSD17B4, HSPB1, HSPBP1, HSPG2, IARS2, IDE, IDH3B, IFT27, IGFBP2, IGFBP3, IGFBP5, IGFBP7, IMPA2, INPP1, ISOC2, ITFG1, ITGA2, ITGB4, ITPR2, ITPR3, IVD, KGD4, KPNA4, KTN1, LAD1, LAMB1, LAMC1, LAMP1, LASP1, LCMT1, LGALS1, LHPP, LIN28A, LLGL1, LMAN1, LMO7, LNPEP, LPCAT3, LRRFIP1, LSS, LUC7L, M6PR, MAOA, MAOB, MAP1B, MAP2, MAP4, MAP7, MAPRE2, MAPRE3, MARCKS, MAT1A, MAVS, MBOAT7, MCTS1, MECP2, METAP1, METTL3, MIPEP, MMUT, MORC2, MPST, MRPL19, MRPL39, MRPL40, MRPL43, MRPL48, MRPL49, MRPS10, MRPS14, MRPS16, MRPS23, MRPS27, MRPS5, MSN, MT1F, MTDH, MUC1, MUC13, MX1, MYCBP, MYEF2, MYL12B, MYO1B, MYO1E, MYOF, NAA20, NAGA, NAP1L4, NAPG, NARS2, NAV1, NAXD, NBAS, NCAM1, NCBP1, NCLN, NDUFA5, NDUFA7, NDUFB11, NDUFB5, NDUFB7, NDUFB8, NDUFS5, NDUFV1, NFU1, NHSL3, NIBAN1, NID1, NIPSNAP3A, NMT1, NNMT, NPC1, NPC2, NPM1, NPTX2, NRAS, NT5C3A, NTPCR, NUBP1, NUBP2, NUCKS1, NUDT21, NUDT3, NUDT4, NUDT5, NUFIP2, NUP133, NUP205, NUP35, NUP50, NUP54, NUP62, NXN, OCIAD2, ODR4, OGFR, OSBPL8, PAK1, PALM2AKAP2, PALM3, PAM, PAXX, PCP4, PCSK1N, PCSK2, PCYT2, PDE12, PDIA2, PDIA3, PDS5B, PDZK1, PEX19, PF4, PFDN5, PFN2, PGD, PGK1, PGLS, PGM1, PGM3, PGP, PGRMC1, PHB2, PHF6, PI4KA, PLA2G1B, PLCXD3, PLG, PLGRKT, PLOD2, PLP2, PLXNB2, PNLIP, PNLIPRP1, POFUT1, POLDIP2, POLDIP3, POLR2A, POR, POSTN, PPCS, PPIA, PPM1H, PPP2R1A, PQBP1, PRKACA, PRKAR2A, PRKAR2B, PRKCD, PRMT1, PRMT5, PSAT1, PSMA1, PSMA2, PSMB2, PSMB5, PSMB6, PSMD11, PSMD14, PSMD9, PSME3, PSMF1, PTER, PTMA, PTMS, PTPN11, PTRH2, PURA, PURB, QNG1, QPRT, RAB12, RAB1A, RAB21, RAB2A, RAB32, RAB3C, RAB8A, RABGGTB, RAC1, RAD21, RAD23A, RALGAPA2, RANBP3, RAP1GDS1, RAVER1, RBKS, RBM14, RBM26, RBM33, RBM4, RDH11, RELA, RHOT1, RNASE1, RNASET2, RPL10, RPL13, RPL13A, RPL14, RPL15, RPL18A, RPL22, RPL23, RPL23A, RPL28, RPL35, RPL37, RPL3L, RPS12, RPS15A, RPS16, RPS18, RPS20, RPS23, RPS24, RPS26, RPS3, RPS3A, RPS5, RRP9, RTCA, RTN3, RTN4, S100A13, S100A14, S100A16, S100A6, SAFB, SAMD4B, SAMHD1, SAR1B, SART1, SART3, SCAF4, SCAMP2, SCARB2, SCCPDH, SCFD1, SCG2, SCG3, SCG5, SCLY, SCP2, SDC4, SDHA, SEC13, SEC24A, SEC62, SEH1L, SEL1L, SELENBP1, SERPINA3, SERPINB1, SERPINB6, SERPINB9, SF3B5, SFXN1, SGPL1, SHC1, SIRT2, SKIC2, SLC25A1, SLC25A13, SLK, SMAD4, SMARCC2, SMARCD2, SMS, SNRPA1, SNRPC, SNTB1, SNU13, SNX12, SNX3, SOAT1, SOD1, SOD2, SORT1, SPART, SPCS2, SPCS3, SPINK1, SPINT1, SPR, SRM, SRPRB, SRRM1, SRSF4, SRSF5, SRSF7, SRSF9, ST13, STAU1, STK24, STK26, STRAP, STT3A, STX3, STXBP1, STXBP5, SUCLG2, SUGT1, SULT1A1, SUMF2, SURF4, SVIL, SYAP1, SYCN, SYN1, TAF15, TAGLN, TALDO1, TAOK2, TARDBP, TBC1D15, TBC1D4, TBCC, TBL1XR1, TBL2, TBL3, TCEAL5, TCERG1, TCP1, TECR, TERF2IP, TES, TFAM, TGM2, THADA, THUMPD1, THYN1, TIMCC, TIMM44, TM9SF4, TMED10, TMEM109, TMEM165, TMEM214, TMEM65, TMOD1, TMOD3, TNPO1, TNS1, TNS3, TOM1L1, TOP2B, TOR1AIP1, TPM1, TPM2, TPM4, TRIM2, TRIM28, TRIO, TRMT10C, TSC22D4, TSLIG3B, TUBAL3, TXLNA, TXN, TXNDC12, TXNRD1, TXNRD2, U2AF2, UBE2I, UBE2L3, UBTF, UCHL3, UFD1, UGDH, UGP2, USP7, VAMP2, VARS1, VDAC3, VIM, VPS26B, VTN, WAC, WARS1, WASHC1, WDR1, XPNPEP1, XRCC5, YWHAG, YWHAQ, ZC3H15, ZCCHC17, ZFAND5, ZMPSTE24, ZMYND8, ZNF207, ZNF428, ZNF830, ZNRF2, ZYX

Column: Table_1.XLSX-Sheet1-Unnamed_1
Caption: response to the distinct differentiation conditions described above (Figure 1A, Supplementary Figure S1F, and **Supplementary Table S1**)  Click here for additional data file
Genes (1100): A2M, AARSD1, ABCD3, ABCF1, ABHD14B, ACADVL, ACAT1, ACAT2, ACIN1, ACO1, ACOT13, ACOT2, ACOT9, ACSF2, ACSL3, ACSL4, ACTN4, ACTR10, ACTR1A, ACTR1B, ADH1B, ADI1, ADRM1, ADSS2, AFDN, AGPS, AHSA1, AK2, AKAP12, AKAP13, AKR1B1, AKR1C1, ALDH16A1, ALDH1A1, ALDH1A3, ALDH1B1, ALDH1L2, ALDH2, ALYREF, AMPD2, ANKFY1, ANPEP, ANXA1, AP2A1, AP2M1, AP3D1, APEX1, API5, APOA1, APOA4, APOC3, APOE, APP, APRT, ARF3, ARF4, ARFGAP1, ARFIP1, ARG2, ARHGAP1, ARID1A, ARL6IP4, ARL6IP5, ARMCX2, ARPC5, ARRB1, ARSA, ASH2L, ASPH, ASS1, ATAD1, ATE1, ATP2B1, ATP2C1, ATP5F1C, ATP5F1D, ATP5ME, ATP5MG, ATP5PB, ATP5PF, ATP5PO, ATP6V0D1, ATP6V1C1, ATP6V1E1, ATP6V1H, ATP8A1, ATXN2L, AVEN, B4GALT4, BABAM1, BAG1, BAG5, BASP1, BAX, BCAM, BCAP31, BCAS2, BDH1, BIN1, BKGD, BLMH, BMS1, BROX, BTF3, BZW1, C3, C4A, C4BPA, CADM1, CADPS, CALD1, CALM1, CALR, CALU, CAMK2G, CAP1, CAPN1, CAPRIN1, CAPZA1, CAPZA2, CAPZB, CASK, CAST, CAVIN1, CBX3, CCDC124, CCDC47, CCDC6, CD2AP, CD44, CD59, CD81, CD9, CDC5L, CDC73, CDH1, CDK5RAP3, CDV3, CEBPZ, CEL, CELA3A, CENPV, CERS2, CERT1, CGN, CHAMP1, CHD4, CHERP, CHGA, CHGB, CHLSN, CHMP2A, CHMP4A, CHMP5, CISD2, CKB, CLASP2, CLCC1, CLGN, CLIC4, CLIP1, CLMN, CLPP, CLPS, CLTA, CLU, CMAS, CMPK1, CNN3, CNOT1, CNOT12, CNP, CNPY2, COA3, COBLL1, COL6A1, COL6A3, COMMD4, COMT, COPG1, COPS5, CORO1B, CORO1C, COX5B, CPD, CPE, CPSF1, CPSF6, CRAT, CRELD2, CRIP2, CRK, CRYZ, CSDE1, CSE1L, CSK, CSRP2, CSTB, CSTF1, CSTF2T, CTRC, CTSC, CTSZ, CTTN, CUL4B, CWF19L1, CYB5A, CYC1, CYCS, CYFIP1, CYFIP2, CYRIB, DARS1, DAZAP1, DBN1, DBT, DCTD, DCTN2, DCTN4, DDOST, DDT, DDX18, DDX24, DDX39B, DDX3Y, DDX46, DDX6, DECR1, DENR, DFFA, DGAT1, DGLUCY, DHCR7, DHX15, DHX29, DIAPH1, DIP2B, DIS3, DKC1, DLG1, DLGAP4, DNAJA1, DNAJB11, DNAJB6, DNAJC11, DNAJC3, DNAJC7, DNAJC8, DNM1, DPEP1, DPYSL3, DSG2, DST, DTX3L, DUT, DYNC1I2, DYNC1LI1, DYNC1LI2, DYNLL2, DYNLRB1, EBNA1BP2, ECHDC1, ECHDC3, ECHS1, EEF1A2, EEF1B2, EEF1E1, EEF1G, EHBP1, EHD1, EHD4, EIF1, EIF2B3, EIF2S3, EIF3F, EIF3G, EIF3H, EIF3J, EIF3M, EIF4G1, EIF5, EIF5B, ELAC2, ELAPOR1, ELOC, ELP1, EMC1, EML2, ENAH, ENOPH1, ENSA, EPB41L2, EPCAM, EPHX1, EPPK1, EPS8L2, ERH, ERLIN1, ERMP1, ERP27, ERP44, ESD, ESYT1, ETFA, ETFB, EWSR1, EXOC1, EXOC2, EXOC4, EXOC5, EXOSC4, F11R, F2, FABP5, FAHD1, FAM107B, FAM114A1, FAM120A, FAM169A, FAM20B, FARP1, FDFT1, FECH, FEN1, FHIP2A, FHL1, FHL2, FHL3, FKBP10, FKBP15, FKBP1A, FKBP5, FLNA, FLNC, FLOT2, FN1, FNBP1L, FNDC3A, FOXK1, FSCN1, FUCA2, FYCO1, G3BP1, GAA, GALM, GANAB, GAPVD1, GATM, GBF1, GC, GCC2, GCG, GDA, GEMIN6, GFM1, GFPT1, GGA2, GGH, GIGYF2, GLB1, GLO1, GLOD4, GLRX3, GLRX5, GMPPA, GMPS, GNAS, GNB1, GNB2, GOLGA3, GOLGA4, GOLM1, GOLM2, GOLPH3, GON7, GP2, GPD1L, GPS1, GRPEL1, GRWD1, GSK3A, GSK3B, GSN, GSS, GSTK1, GSTP1, GTF2I, GTPBP1, GYG1, H1-0, H1-5, H2AX, H2BC18, H3C1, H4C1, HBA1, HBB, HCFC1, HDGFL2, HDGFL3, HDHD2, HDLBP, HEATR1, HEBP2, HEXA, HEXB, HIBADH, HINT2, HIP1R, HMGA1, HMGCL, HMGN1, HMGN2, HMGN5, HMOX2, HNRNPA0, HNRNPA1, HNRNPAB, HNRNPH2, HNRNPLL, HNRNPR, HNRNPUL2, HPX, HSD17B4, HSD17B8, HSP90AB1, HSPA4, HSPBP1, HSPG2, HTT, IBA57, ICAM1, IDE, IDH1, IDH2, IDH3B, IDI1, IFT27, IGF2R, IGFBP2, IGFBP3, IGFBP5, IGFBP7, IGLL5, ILF2, ILF3, ILK, ILKAP, IMMT, IMPA1, IMPA2, IMPACT, INPP1, INS, IPO7, IRF2BP2, ITGA2, ITGA3, ITGA5, ITGB4, ITPA, ITPR2, ITPR3, IVNS1ABP, KIAA1217, KIF13B, KLC4, KLK1, KNG1, KPNA4, KPNB1, KTN1, LACTB, LAD1, LASP1, LCMT1, LCN2, LDHB, LGALS1, LGALS4, LHPP, LIMD1, LIN28A, LMCD1, LMNB1, LMO7, LNPEP, LPCAT3, LPP, LRBA, LRPAP1, LRRC59, LRRFIP1, LTA4H, LUC7L, LUZP1, LYPLAL1, M6PR, MACF1, MACROH2A2, MAGED2, MAGOHB, MANF, MAOA, MAOB, MAP1A, MAP1B, MAP1S, MAP2K1, MAP2K3, MAP4, MAPRE1, MAPRE2, MARCKS, MAT1A, MAT2A, MAVS, MCCC1, MCTS1, MCU, MDH1, MECP2, METAP2, METTL3, MIF, MMAB, MORC2, MPST, MRPL19, MRPL22, MRPL39, MRPL40, MRPL43, MRPL45, MRPL48, MRPL49, MRPS10, MRPS16, MRPS23, MRPS9, MSI2, MSN, MT-CO2, MTAP, MTCH2, MTDH, MTPN, MTREX, MUC13, MVP, MXRA7, MYCBP, MYEF2, MYH10, MYL12B, MYO18A, MYO1B, MYO1E, MYO6, MYOF, NAA20, NACA, NADK2, NAE1, NAP1L4, NARS2, NAT10, NAXD, NAXE, NBAS, NCAM1, NCBP1, NCK2, NCLN, NDUFA5, NDUFA7, NDUFAF2, NDUFB5, NDUFB7, NDUFB8, NDUFB9, NDUFS5, NDUFS7, NDUFV1, NES, NEU1, NFKB2, NFU1, NHSL3, NIBAN2, NID1, NIPSNAP3A, NMT1, NNMT, NOP2, NPC1, NPC2, NRAS, NSUN2, NUBP1, NUCB1, NUCB2, NUDCD1, NUDCD2, NUDT21, NUDT3, NUDT4, NUFIP2, NUMA1, NUP133, NUP205, NUP210, NUP214, NUP35, NUP50, NUP54, NUP62, NUP88, NXN, OCIAD2, ODR4, OGFR, OSBPL8, OTUB1, PAFAH1B2, PAICS, PAK1, PAK2, PALM2AKAP2, PALM3, PARP9, PAWR, PBLD, PCNA, PCNP, PCP4, PCSK1, PCSK1N, PCSK2, PCYT2, PDCD4, PDE12, PDHB, PDIA2, PDIA4, PDK3, PDS5A, PDS5B, PDXK, PDXP, PDZK1, PEBP1, PEX19, PFDN1, PFDN2, PFDN5, PFKFB2, PFKFB3, PFKM, PGD, PGLS, PGP, PGRMC1, PHB2, PHF6, PHPT1, PIP4P1, PITHD1, PKM, PKP3, PLEC, PLEKHG3, PLG, PLGRKT, PLIN3, PLOD2, PLOD3, PLP2, PLPBP, PLXNB2, PNLIP, PNLIPRP2, PNN, POFUT1, POLDIP2, POLDIP3, POLR2A, POLR2C, POSTN, PPM1A, PPM1G, PPM1H, PPP1R8, PPP2R1A, PPP2R2A, PPP3CB, PPP5C, PPY, PQBP1, PRDX5, PREP, PRKACA, PRKAR2A, PRKCD, PRMT1, PRMT5, PRPF19, PRPF40A, PRRC2C, PRSS1, PRSS2, PSAT1, PSIP1, PSMA1, PSMA2, PSMB1, PSMB2, PSMB3, PSMB6, PSMC2, PSMC3, PSMC4, PSMC5, PSMC6, PSMD1, PSMD10, PSMD11, PSMD12, PSMD2, PSMD4, PSMD6, PSMD9, PSME3, PSMF1, PTBP3, PTMS, PTPN23, PTPRF, PTPRN, PTPRN2, PUF60, PUM1, PURB, QDPR, QKI, QNG1, QPRT, RAB11FIP1, RAB1A, RAB27A, RAB2A, RAB2B, RAB32, RAB3A, RAB3GAP2, RAB4A, RAB8A, RABGGTB, RAD21, RAD23A, RAD50, RALGAPA2, RANBP3, RANGAP1, RAP1GDS1, RAVER1, RBBP4, RBKS, RBM14, RBM17, RBM26, RBM27, RBM33, RBM4, RBM45, RBM47, RBP4, RCC2, RCN1, RCN2, RDX, REG3A, RELA, RGN, RHOT1, RIDA, RNASE1, RNASET2, RNF213, RNF214, RNMT, RNPS1, ROCK2, RPA1, RPL10, RPL13, RPL13A, RPL14, RPL15, RPL17, RPL18A, RPL22, RPL26, RPL27, RPL28, RPL34, RPL35, RPL37, RPL37A, RPL38, RPL3L, RPS12, RPS14, RPS15A, RPS16, RPS17, RPS18, RPS19, RPS23, RPS24, RPS25, RPS26, RPS27A, RPS3A, RPS4X, RPS5, RPS6KA3, RPS7, RRBP1, RRP9, RTCA, RTN4, RTRAF, RUVBL2, S100A13, S100A14, S100A16, S100A6, SACM1L, SAFB, SAMD4B, SAR1B, SARDH, SART1, SCAF4, SCAMP2, SCCPDH, SCG2, SCG3, SCG5, SCGN, SCLY, SCP2, SDC4, SDCBP, SDHA, SEC11C, SEC13, SEC24A, SEC24D, SEC31A, SEH1L, SEL1L, SERBP1, SERPINA1, SERPINA3, SERPINB6, SERPINB9, SET, SF3A1, SF3A3, SF3B1, SF3B3, SF3B4, SF3B5, SFXN1, SGPL1, SH3GLB2, SHC1, SIRT2, SKIC2, SLC12A2, SLC25A12, SLC25A13, SLC25A6, SLC3A2, SLK, SMARCA4, SMARCB1, SMARCC2, SMARCD2, SNRNP200, SNRPA, SNRPA1, SNRPB2, SNRPC, SNRPD2, SNTB1, SNU13, SNX1, SNX12, SNX4, SNX9, SOAT1, SOD1, SOD2, SON, SORBS2, SORT1, SPAG9, SPART, SPATS2L, SPCS2, SPCS3, SPINK1, SPINT1, SPTBN2, SPTLC1, SQOR, SRA1, SRP19, SRRM1, SRRM2, SRSF1, SRSF3, SRSF5, SRSF7, SRSF9, SST, STAU1, STAU2, STK26, STOML2, STRAP, STT3A, STT3B, STX1A, STX3, STXBP2, SUB1, SUCLA2, SUCLG1, SUGT1, SUPT16H, SVIL, SYAP1, SYCN, SYMPK, SYN1, SYNCRIP, SYNJ2, SYNPO, SYT7, TACSTD2, TAF15, TAGLN, TAGLN3, TAOK2, TBC1D15, TBC1D23, TBC1D4, TBCA, TBCC, TBL1XR1, TBL3, TCAF2, TCEA1, TCEAL5, TCERG1, TCOF1, TERF2IP, TES, TF, TFG, TGM2, THADA, THRAP3, THUMPD1, TIMM44, TIMP1, TIMP2, TJP1, TJP2, TKT, TLN2, TM9SF4, TMCO1, TMED10, TMED9, TMEM109, TMEM165, TMEM214, TMEM33, TMEM63C, TMEM65, TMEM87A, TMOD1, TMOD3, TMT1A, TOLLIP, TOMM34, TOMM40, TOP2B, TOR1AIP1, TP53BP1, TPD52L2, TPM1, TPM2, TPM4, TPP1, TPP2, TPSAB1, TPT1, TRIM2, TRIM28, TRIO, TRIP6, TRIR, TRMT10C, TSC22D4, TSLIG3B, TSPAN31, TTC1, TTLL12, TTR, TUBA4A, TUBA8, TUBAL3, TUBB4B, TWF1, TXLNA, TXN, TXNDC12, TXNL1, TXNRD1, TXNRD2, U2AF2, U2SURP, UBA2, UBAP2L, UBE2I, UBE2K, UBE2L3, UBE2N, UBE3A, UBQLN2, UBR4, UBTF, UBXN4, UCHL3, UGDH, UGP2, UNC45A, USP14, USP47, USP5, VAC14, VAMP8, VAT1L, VDAC2, VDAC3, VGF, VIM, VPS35L, VPS36, VPS37A, VTN, VWA5A, WAC, WARS1, WBP11, WDR33, WDR43, WNK1, WTAP, XRCC5, XRCC6, XRN2, YBX3, YLPM1, YTHDF2, YWHAB, YWHAE, YWHAG, YWHAQ, YY1, ZC3H14, ZC3H15, ZC3HAV1, ZCCHC17, ZFAND5, ZMPSTE24, ZMYND8, ZNF207, ZNF428, ZNF638, ZNF830, ZNRF2, ZRANB2, ZYX
